Paper: PMC6929167
Source: Rummagene, which extracts columns of genes from supplementary tables. Genes are given as human symbols even where the study used another organism, and not in the table's order.

Column: ijms-20-06103.nxml--Symbol
Caption: proteins (Figure 1D). These are listed alongside the fold-changes and GO biological functions in **Table 1**  Significantly deregulated proteins shared in the combined treatment groups with ketamine and irradiationABHD10ACANADAM11ADAM23ARF6ARMC1ARPC1AASPABRSK2CBR3CDC42CRKDNAJC6DYNLL2ELMO2FBXO2GDPD1GGT7GUK1HIST1H2BDHNRNPUL1HTTIPO5MICU3NACANDRG2NIF3L1NRP1OCIAD1PAK3PCDH1PFDN6PIP5K1CPRKAR2APTGES3PTPRSRAB1ARAB5CRABL6RIMBP2RPLP2SEC24CSLC1A4SNCASTX7SUCLG1TIMM13TPD52TRAPPC10TRIOTUBA8UBXN6UCHL3VBP1WASF3
Genes (55): ABHD10, ACAN, ADAM11, ADAM23, ARF6, ARMC1, ARPC1A, ASPA, BRSK2, CBR3, CDC42, CRK, DNAJC6, DYNLL2, ELMO2, FBXO2, GDPD1, GGT7, GUK1, H2BC5, HNRNPUL1, HTT, IPO5, MICU3, NACA, NDRG2, NIF3L1, NRP1, OCIAD1, PAK3, PCDH1, PFDN6, PIP5K1C, PRKAR2A, PTGES3, PTPRS, RAB1A, RAB5C, RABL6, RIMBP2, RPLP2, SEC24C, SLC1A4, SNCA, STX7, SUCLG1, TIMM13, TPD52, TRAPPC10, TRIO, TUBA8, UBXN6, UCHL3, VBP1, WASF3
